Gene lists read by software from the paper's tables and supplementary files (Rummagene). Names were converted to human gene symbols, whatever the organism studied; row order is not kept.

Genes (8): BCORL1 CUX1 CBL DNMT3A TET2 ZRSR2 RAD21 EZH2
Column: EHF2-9-3954-s001.xlsx-Tabelle1-Unnamed_1
Caption: revealed that a single gene mutation was identified in 16 patients (Supporting Information, Table **S1**)  Table S1. VAF of CHIP variants identified in blood and buccal swab  Click here for additional data file

Paper: PMC9773636
